Paper: PMC12720340
Gene lists read by software from the paper's tables and supplementary files (Rummagene). Names were converted to human gene symbols, whatever the organism studied; row order is not kept.

Column: main.nxml-Table_1-Gene
Genes (5): EPCAM, MLH1, MSH2, MSH6, PMS2
